Paper: PMC7521221
Source: Rummagene, which extracts columns of genes from supplementary tables. Genes are given as human symbols even where the study used another organism, and not in the table's order.

Column: JCMM-24-10279.nxml--Unnamed_0
Caption: mucin family as it transforms from healthy tissue to cancer, as outlined in Table **1**  Mucins expression in different pancreatic neoplasmsIMUC1MUC2MUC3MUC4MUC5ACMUC5BMUC6MUC7MUC11/12MUC13MUC16MUC17MUC20MUC21
Genes (12): MUC5AC, MUC7, MUC17, MUC1, MUC20, MUC2, MUC5B, MUC16, MUC13, MUC21, MUC6, MUC4
